Paper: PMC11784101
Gene lists read by software from the paper's tables and supplementary files (Rummagene). Names were converted to human gene symbols, whatever the organism studied; row order is not kept.

Column: jvi.01224-24.nxml-TABLE_1-Gene
Genes (10): CDK1, H2AX, HLA-C, HSPA1A, MCM7, PSMB3, RPS3, TAP2, TOLLIP, VDAC1
